Paper: PMC11282361
Gene lists read by software from the paper's tables and supplementary files (Rummagene). Names were converted to human gene symbols, whatever the organism studied; row order is not kept.

Column: lqae090_supplemental_file.xlsx-Table_S1-Unnamed_1
Genes (127): MYOD1 ERG FOXA1 PGR BACH2 MEF2D NKX2-1 FOXG1 KLF1 CEBPD FOSL2 EBF1 E2F1 ASCL1 CLOCK CDX2 CEBPB FOXO1 AHR SOX9 JUN RUNX3 NKX2-5 TFAP4 IKZF1 MYB ZBTB7B PDX1 CTCF ESR1 CEBPA PPARG SMAD4 RUNX1 SALL4 MAFK GATA4 NR1H3 YY1 STAT3 CTCFL RFX1 SREBF1 STAT2 EGR1 OVOL2 LEF1 TFAP2A USF1 PRDM1 FOS HIF1A ELF1 GATA2 TCF3 BHLHE40 HNF1B GABPA JUNB TBX21 SMAD3 FLI1 MBD1 E2F4 TCF7L2 IRF5 NR2F2 PAX5 RORC TAL1 ETS1 HNF4A CREB1 GATA6 KLF4 ESRRA FOXP1 ZFAT SOX4 TEAD4 IRF4 AR OTX2 KMT2B ERF TCF7 SOX2 IRF3 NR3C1 RXRA ATF3 GRHL2 TBX5 REST IRF1 SIX2 SPI1 NFE2L2 USF2 VDR GATA1 RELA NANOG ZBTB17 STAT1 ESR2 BCL6 BATF BMAL1 GATA3 RELB NEUROD1 SOX6 MAX FOXA2 TBX3 JUND RUNX2 ETV6 HAND2 MAF TP53 NFE2 TCF12 POU5F1 MYC TEAD1

Column: lqae090_supplemental_file.xlsx-Table_S1-Unnamed_9
Genes (121): ETV4 MAFK KLF5 GATA6 SOX15 SIX2 FOXP1 MAFA YY1 TEAD1 JDP2 KLF4 BATF CTCFL POU5F1 SPIB CEBPA STAT1 NR2C2 CEBPE AR FEV CTCF ATF4 NHLH2 MYCN SREBF1 BACH2 PAX9 HES2 HNF4A REST ELF1 GATA5 E2F4 SMAD2 CREB1 TFAP2C USF2 FOSL2 JUND TCF7 ELK4 E2F3 JUNB NR1D1 KLF9 FOSL1 GATA2 MAFF NFE2L2 GATA3 CDX2 BHLHE22 NR3C1 CEBPD CEBPB FOXO3 CREB3L4 FLI1 IRF1 ETV5 ESRRA ESR2 HNF1B TFE3 NEUROG2 MYB FOXI1 ESR1 NFKB1 TEAD2 HAND2 FOXC1 TFAP4 SPI1 IKZF1 GATA4 USF1 BHLHE41 TP53 CEBPG ZNF93 RELA PPARG EHF TCF4 ELF5 ETV1 TEAD4 PITX1 HNF4G ATF2 NR2F6 GRHL2 SOX4 ARNT2 TRPS1 ONECUT1 RUNX2 FOXA1 HOXD9 THRA BHLHA15 KLF12 ASCL1 MGA FOXP2 VDR TCF7L2 MEF2A EGR1 NKX2-2 SOHLH2 POU5F1B MEIS1 MAX PRDM1 E2F8 MXI1 E2F6

Column: lqae090_supplemental_file.xlsx-Table_S1-Unnamed_14
Genes (148): TEAD2 KLF12 RUNX2 POU2F3 NR1D1 FOSL2 DNMT1 STAT1 GATA5 ZNF7 FOXK1 RARB PAX5 MEF2A NR2F2 YY1 IKZF3 RELA REST FOXR1 NKX2-8 PRDM1 PGR TCF21 KLF9 BHLHA15 KLF5 FOXB2 PBX1 ERF CREB1 MGA GATA2 EGR4 MYCN CTCFL CDX4 BCL6B JUNB NHLH2 FEV FLI1 PITX2 STAT2 MAFB ZNF22 FOXI1 EHF EGR1 PPARG BHLHE40 FOXA3 MYB EBF1 CTCF NFE2L1 ATF3 MXI1 SOX10 ASCL2 HNF4G FOXA1 MAFK MEIS1 ESR1 CEBPA SIX2 GATA1 STAT3 GABPA IRF4 SPI1 NEUROD1 ELF1 ESRRA TEAD3 ETV4 KLF4 CEBPD ZNF880 ELK3 SIX1 GATA3 HES2 POU5F1 HNF1B ATF2 IRF1 MNT TCF7 USF2 NFIL3 TCF7L2 ESR2 MLX GATA6 RORB FOXP2 FOXN3 FOSL1 NR2F1 NR3C1 VDR ASCL1 PITX3 CDX2 MAX E2F4 PAX1 NR4A3 FOSB JDP2 NR2C2 NR5A1 TCF12 ETS1 MYC CEBPE JUND FOXA2 SOX4 BHLHE41 CREB3L4 ELF5 CEBPB ZBTB7A ELK4 ZEB1 RARA RUNX3 TFAP2E NFE2 USF1 FOXP1 E2F7 FOXK2 E2F1 RXRA MSC GRHL2 FOXR2 NR2E1 RXRG SIX5 KLF10 ETV3 E2F6 HNF4A

Column: lqae090_supplemental_file.xlsx-Table_S1-Unnamed_19
Genes (137): ESRRG MXD4 GATA5 TP73 KLF3 JUN RUNX1 KMT2A TCF12 ESR1 PAX9 FLI1 CEBPG EBF1 PTF1A STAT1 HNF4G FOSL1 ATF3 MAX TAL1 CEBPA NANOG ATF4 TP53 SALL1 MYC JUNB ELK1 PDX1 ELF1 GATA4 MAFK SOX6 RARA STAT6 CSTA KLF1 TFAP4 PPARD BATF3 HES1 LEF1 ETV7 SOX13 ESR2 GATA3 NR1D2 ETV1 SPIB PPARA ETS1 ETV6 RARG NHLH2 ATF7 TEAD3 TEAD4 RELB GATA1 NFKB1 ASCL2 HNF1A BCL6B KLF5 TAF1 ZNF23 ETS2 RXRG BMAL1 RUNX2 OLIG2 MAFG BACH2 MAFA TEAD1 ETV4 PITX2 CTCF FOSL2 STAT3 EGR2 RARB REL LYL1 ATF1 TFE3 KMT2B ELF4 ERG ERF GATA6 BATF SPI1 CEBPD MEF2A CTCFL TCF7 IRF1 PRDM6 RXRB SMAD4 EBF2 OLIG1 NR5A2 SMAD3 HIF1A EGR3 ETV2 GRHL2 USF2 NEUROG2 REST RXRA RUNX3 MYCN VDR STAT4 ATF6 MXI1 ATF2 CEBPE CREB1 MYOD1 PPARG JUND KLF17 SOX11 SIX1 CEBPB FOS CRX HAND2 STAT2 GATA2 PRDM1 MAF

Column: lqae090_supplemental_file.xlsx-Table_S1-Unnamed_24
Genes (168): TCF12 EHF NR1D2 SOX13 ETV2 MYC FOXB2 GATA3 ATF2 HNF4A SPIB ETV4 PDX1 JUN GATA4 OLIG2 IKZF1 HNF1A FOXP2 NR5A2 CEBPB IRF1 TFAP2C FOXO3 E2F3 FOXA3 ESR2 TEAD3 CEBPA MAX TCF4 FOXA1 CDX2 KLF3 LYL1 ESRRA RXRB RUNX2 FOXP1 MAFK KLF9 SOX4 EGR1 YY1 RXRA BATF3 ELF1 THRA BHLHA15 IRF4 HES1 PTF1A GATA5 TFAP4 PPARD NFE2 AR EBF1 BATF TEAD4 BCL6B BMAL1 ZNF22 LEF1 STAT4 SOHLH2 NFKB1 STAT2 USF2 ETV6 ATF4 ASCL1 E2F4 NR2F6 TAF1 CTCF ERF FOXR2 E2F1 PRDM1 FOXA2 MYCN RELA RUNX1 KLF5 HOXD9 MYOD1 GATA6 STAT3 SREBF1 PAX9 EBF2 NKX2-2 KLF17 BHLHE41 JUND TEAD1 ERG CREB1 HNF4G SIX2 EGR4 SOX11 RUNX3 ETV1 ASCL2 GRHL2 RARG HIF1A SPI1 GABPA CTCFL NANOG MAFB STAT1 SALL1 VDR ESR1 CEBPE GATA1 PITX3 RARB REST HAND2 SMAD3 FOXI1 PPARA TP53 TP73 NEUROG2 STAT6 TCF7 TCF7L2 ZNF23 TRPS1 ATF3 PPARG FOSL1 RARA GATA2 NHLH2 KMT2A JDP2 ZBTB7A ETS1 RXRG FOXK1 E2F6 SMAD4 CREB3L4 KMT2B NR3C1 ATF1 SIX5 FOSL2 ETV7 JUNB MXI1 TAL1 MEF2A KLF1 ELK3 PAX1 NR2C2 FLI1 USF1 CEBPD ESRRG

Column: lqae090_supplemental_file.xlsx-Table_S1-Unnamed_30
Genes (134): GATA2 CREB1 MAX SIX1 FOXO3 ESR1 BHLHA15 NR2C2 GATA5 SPI1 GATA3 IRF1 FLI1 TBR1 NR3C1 SPIB PAX5 FOXI1 FOXC2 E2F6 FOSL1 FOXP2 STAT1 MEF2A CTCF MXI1 NFE2L2 RELA GSC NR3C2 ETV7 MYB NR1I3 BARX2 GRHL2 EGR2 CEBPG SOX10 SREBF1 ZNF528 CDX1 FOS NR5A1 TEAD4 FOXA1 BACH2 RUNX3 TFAP4 THRA CREM TCF4 TBX6 ETV4 JUND MAFF JDP2 NKX2-5 JUNB TCF7L2 NFE2 YY1 ETV5 FOXP1 ZBTB7A REST HNF4A MEIS2 MEIS1 ASCL1 HES2 RUNX2 FOSL2 E2F1 CEBPA TEAD2 FOXB1 CREB3L4 E2F8 CTCFL POU3F4 NKX2-2 ETS1 HAND2 MYC BHLHE41 POU5F1B IKZF1 PRDM1 NEUROD1 HNF1B TP53 ESRRA ELK4 E2F7 YY2 E2F3 POU5F1 CDX4 IRF3 JUN FOXK2 TEAD1 NHLH2 CEBPB E2F4 SOHLH2 USF2 TFE3 EOMES NEUROG2 NFKB1 IRF4 TFAP2A GATA6 FOXC1 BCL6B MYCN TEAD3 ATOH1 SOX4 PAX1 STAT3 CEBPE MAFK TCF7 SMAD2 AR ESR2 ELF1 ARNT2 KLF9 VDR HES7 NRF1

Column: lqae090_supplemental_file.xlsx-Table_S1-Unnamed_35
Genes (150): FOXD2 MNT NRF1 RUNX3 IRF4 JUNB ELK4 PAX5 IRF5 NKX2-8 NR2E1 CREB5 ELK3 ESR1 MYC EGR4 GATA6 ZNF444 TBR1 FOXB1 ATOH1 ZNF200 E2F4 FOSL2 KDM2A PGR HNF1B KLF10 CEBPB JDP2 CEBPE HOXC12 CRX NR3C1 NR2C2 TWIST1 SOX13 CLOCK BACH1 GATA2 CEBPA CREM BATF BATF3 ATF3 FOXP2 STAT3 HES6 VDR GATA5 TCFL5 TCF7L2 ELF1 PITX2 PBX1 E2F8 SPI1 SOHLH2 NHLH2 CTCF RELA TFAP2B RARA FOSL1 GATA1 MEF2D MLX YY1 EGR1 RUNX2 TFEC GRHL2 IRF1 NR4A3 E2F1 FOXA3 KLF9 REST FOXR2 JUND FOXA1 FLI1 STAT2 ARNT2 MYB GATA3 BHLHE41 HES2 NFE2L1 GABPA MEIS1 ETV3L TEAD2 BHLHA15 MAFG FOXA2 ETS1 ESRRA FOXI1 SIX1 ESR2 TEF TCF12 SOX4 CREBL2 FERD3L MXI1 FOXK1 ESRRG FOXK2 CTCFL POU5F1 CDX4 SMAD3 BHLHE40 GSC2 NEUROD1 FEV ASCL2 EBF1 SOX9 SOX30 FOXB2 HNF4A PRDM1 MYCN GRHL1 POU2F3 STAT1 PAX7 USF2 PAX1 NR1I3 NR2F1 TBXT DNMT1 FOXP1 ETV6 SOX17 BARX2 BCL6B E2F7 NFE2 USF1 TCF7 MAFB MSC HNF4G CREB1 PPARG

Column: lqae090_supplemental_file.xlsx-Table_S1-Unnamed_40
Genes (129): FOSL1 PAX1 HAND1 MAFK MYC ATF3 TBX5 ESRRG HNF1A EGR3 ASCL2 MYOG NR1H3 NANOG HIF3A RELB GRHL2 VDR REST TAL1 GATA4 KLF5 CEBPE EPAS1 STAT2 SOX17 JUN TEAD4 SOX4 ETV5 PAX5 GATA5 LYL1 BATF3 ERF ETS1 HIF1A ETV6 ELF4 GATA1 PPARG SMAD4 ASCL1 RUNX3 TBX20 TFEC IRF1 KLF4 SPIB HEY2 ONECUT1 SOX2 SMAD3 REL TFAP2E ZNF23 GATA6 TP53 HNF4G MXD4 USF1 PRDM1 TRPS1 EBF2 TAF1 IRF8 ARNT FIGLA TBX19 RUNX1 CTCFL OTX2 CEBPA ETV1 TFAP4 BCL6B CEBPB GATA2 KMT2B SOX8 BMAL1 CTCF NFE2 JUNB SIX1 SOX11 ESR2 TEAD3 CEBPD CEBPG MAFA GATA3 FLI1 MEF2D ATF2 PDX1 JUND MAX TP73 RARG BATF STAT3 ELK4 USF2 TCF7 MAF ELF1 TEAD1 PPARA MYOD1 NR3C1 EHF RUNX2 BACH1 SOX5 ETV3 TFE3 CDX2 ESR1 FOS NFKB1 ATF1 MYCN TBR1 MYF5 SPI1 EBF1 FOSL2 CREB1

Column: lqae090_supplemental_file.xlsx-Table_S1-Unnamed_45
Genes (169): SOX2 NR2C2 EGR2 E2F1 RUNX1 FOXR2 FOXC1 CEBPD SIX1 NR3C1 BATF JUND NANOG PPARG FOS FLI1 SOX8 TEAD3 TEAD4 EGR1 BACH1 FOSL1 MYC CREM EOMES IKZF1 HIF1A ELF1 FOXO3 TP73 TBX5 ATF3 GABPA KDM2A CTCF FOSL2 CREB1 BHLHA15 ZNF23 BARX2 ELF4 IRF1 SOX17 MAFK RUNX2 SMAD3 EGR4 FOXD2 RARG TBXT DNMT1 GATA1 CDX1 TP53 REST THRA PPARA TCF4 RELB ESR2 TAL1 OTX2 TFAP2E ETV7 STAT1 PDX1 NFE2 SOHLH2 BATF3 HIF3A TAF1 FOXB2 FIGLA HNF4A GATA4 YY1 SREBF1 ESR1 RELA FOXA1 KLF9 MYCN MYOD1 TCF7 ASCL2 NEUROG2 EPAS1 ATF1 LYL1 MXI1 GATA3 ESRRA CEBPE NR5A1 EBF1 FOXI1 ETS1 ONECUT1 TFE3 ELK4 SMAD4 TCF12 E2F3 TCF7L2 JUN PRDM1 ETV5 ETV3L SOX11 JUNB ASCL1 BHLHE41 HAND1 E2F7 USF1 CDX4 PAX5 MAX MEF2A HNF4G TEAD1 EBF2 CEBPB GATA2 STAT3 FOXC2 NFKB1 E2F8 SPIB PAX1 HNF1B MAF STAT2 AR GATA5 CTCFL TBX20 KLF5 USF2 HEY2 TBR1 TRPS1 MYF5 PGR FOXB1 NFE2L2 IRF8 BCL6B ETV6 ARNT NR1H3 KMT2B TFAP4 FOXA2 SPI1 CEBPA E2F4 ERF ZBTB7A VDR JDP2 POU5F1 SOX4 IRF4 GRHL2 NRF1 RUNX3 BMAL1 GATA6

Column: lqae090_supplemental_file.xlsx-Table_S1-Unnamed_51
Genes (145): ATOH1 FOXC2 E2F8 USF2 TCF7L2 GRHL1 ELF5 GATA4 EBF1 THRA GRHL2 NFE2L2 TP53 IRF5 FEV TFAP4 DPRX JDP2 SIX2 CTCF TFAP2C CREM NKX2-2 TCFL5 YY1 HNF4A TCF7L1 MXI1 JUN TEAD2 REST E2F1 CREB1 MAFK SOX10 GATA3 ETV4 BATF MEIS1 IRF1 E2F3 PAX2 GATA2 EGR1 FOXB1 MEF2A FOXD2 JUND CEBPB NHLH2 NFE2 CEBPE SOX4 BACH2 NR1I2 MSGN1 IKZF1 USF1 NKX2-5 NRF1 TBX21 PRDM1 NR3C2 ATF4 SIX1 EHF SREBF1 TEAD3 MYCN MAX TRPS1 BCL6B GATA5 AR MITF ETV7 CEBPD TWIST1 NR3C1 BHLHE41 ELF1 MNT ZNF610 FOXI1 RUNX2 ESR2 FOSL1 HAND2 NR1I3 CDX1 ELK4 FOXK2 TEAD1 LMX1B GATA6 FLI1 HES2 YY2 ONECUT1 IRF6 HNF1B ZNF354C NFKB1 FOXA1 BACH1 JUNB FOXO6 ETV5 ASCL1 RELA POU3F4 MEOX2 TCF4 POU5F1B RXRG FOXC1 ZBTB7A ESR1 STAT1 E2F7 SPIB ESRRA FOSL2 POU2F3 SMAD2 E2F6 TEAD4 E2F4 PPARG OTX2 SPI1 ELK3 TCF7 CREB3L4 NR2F2 ETV2 NR2C2 SOHLH2 MYB NR4A1 HNF4G CTCFL TFE3 CEBPA PAX1

Column: lqae090_supplemental_file.xlsx-Table_S1-Unnamed_56
Genes (163): FOXA1 CREM VDR BMAL1 NKX2-8 FOXA2 MLX CTCF HNF4A JDP2 ERG HNF1B IKZF3 IRF1 FLI1 IRF4 NFE2 GATA1 MXI1 NFIL3 NR1I3 NR3C1 MSGN1 RXRA FOSB TEAD2 MYC CDX1 MAFK FOXI1 AR NRF1 JUNB STAT3 SOX30 SPI1 EHF CTCFL NR2F2 MNT MITF STAT2 HOXD10 E2F3 HES4 RELA BHLHE40 STAT1 EBF1 SOX10 POU2F2 ZNF793 CEBPD ZNF444 FOSL1 SMAD5 E2F1 CEBPE EOMES TFEC FOXS1 TEAD3 E2F4 EGR4 CEBPB DLX3 RUNX2 MEIS1 TCFL5 ZBTB7A MYB ATF3 GATA5 TCF7L1 TCF21 FOXK2 NHLH2 PRDM1 E2F7 ATOH1 EGR1 USF1 NEUROD1 BHLHA15 ESR1 JUND PITX2 SOHLH2 TFAP2A TCF12 FOXB2 NKX3-2 HMX1 DPRX BATF NFE2L1 SOX4 BHLHE22 HNF4G ELK4 FOXP2 ETV3 E2F6 ELF1 TCF7 FEV ASCL2 NFKB1 FOXB1 TCF7L2 TEAD4 REST KLF10 E2F8 PAX1 MAFB IRF5 GATA2 CEBPA SIX2 GRHL1 ASCL1 HES2 HOXB3 NR2F1 RUNX3 FOXR2 ETV4 PAX9 CREB3L4 BATF3 YY1 MSC ESRRA PPARG ETV6 BHLHE41 POU5F1 LMX1B MEF2D NR5A1 PAX8 KLF9 GATA3 TWIST1 ESR2 FOSL2 SOX9 ETV3L ELK3 NR2C2 SIX1 PGR GABPA ETS1 DNMT1 PBX1 GATA6 ELK1 KLF1 USF2 BCL6B MYCN

Column: lqae090_supplemental_file.xlsx-Table_S1-Unnamed_61
Genes (140): SOX5 ESR2 CREB1 MAFK OTX2 FOSB SPI1 ZNF23 PAX1 ETV5 ETS1 MEF2D RARG IRF5 GATA6 HNF1B ATF7 MAX IRX5 MYOD1 HNF4G RUNX1 TP53 ATF6 BCL6B PPARA GRHL2 STAT1 CUX2 EGR1 PPARG STAT2 ATF3 RARA CEBPA SOX15 EBF2 REST GATA5 CDX4 IRF3 ERF GATA4 NFKB1 REL ASCL1 RUNX3 LEF1 MYOG HIF3A TEAD3 SALL1 IRF1 TFAP4 EPAS1 MAFF SMAD4 EGR2 EBF1 MYC PAX9 NR1H2 FOSL1 USF2 ELF4 SPIB FEV NFE2 VDR SOX8 JUND TAF1 EGR3 MYCN PRDM1 EOMES HAND2 NANOG NR2F6 SIX1 JUNB ESRRG MAFA TCF12 SIX2 USF1 TAL1 TBX5 TCF21 PAX8 CRX CEBPD MYF5 TEAD2 BATF3 MXD4 TCF7 STAT3 SOX11 ETV1 FOSL2 ATF4 RUNX2 JUN SOX2 BMAL1 LYL1 RELB HNF1A HIF1A TFAP2E KLF4 FLI1 GATA2 ERG KMT2A MSGN1 STAT4 SMAD3 GATA3 TFEB CTCF ETS2 TEAD1 KLF5 NR3C1 GATA1 ELF1 CTCFL ETV6 CEBPB CEBPG TFE3 ASCL2 TEAD4 JDP2 IRF4 ARNT IRF8 ATF2

Column: lqae090_supplemental_file.xlsx-Table_S1-Unnamed_66
Genes (171): E2F8 GATA1 PAX1 ATF4 BMAL1 GATA3 RELA REST GATA4 E2F1 HIF3A REL E2F4 HAND2 TCF21 TFAP2C PAX8 ETS1 RELB CEBPB MAFK FOXA2 SMAD4 CDX4 JUND CREB3L4 HIF1A ZNF23 USF1 TAF1 SMAD3 MYCN TCF7 FOXA1 CREB1 TFAP4 SOX2 NFE2 OTX2 EBF1 ESRRA TEAD1 POU5F1 ELK3 NRF1 ETS2 GATA6 FOXD2 EBF2 NR3C1 IRX5 IRF4 ELF1 STAT4 FOXR2 RARG TRPS1 ZBTB7A EPAS1 PPARA LEF1 CEBPD PRDM1 VDR KLF4 RUNX1 NR2C2 MYOG ETV6 GRHL2 NKX2-5 JDP2 STAT3 MEOX2 LYL1 IRF1 MAX MITF CEBPE ETV5 STAT1 YY1 SALL1 CTCFL ESRRG GATA5 SOX4 MYC TAL1 CREM ERG FOXB1 NFKB1 ATF3 SIX2 CUX2 FOXI1 CDX1 HNF4G HNF1A SIX1 NR2F6 NR2F2 BATF3 SOX5 FOSL1 TCF12 JUNB TFE3 POU2F2 TEAD4 ELF4 PPARG MEF2A FOXB2 FOSL2 CEBPA MXI1 KLF5 EGR4 STAT2 MSGN1 NHLH2 GATA2 RUNX2 SOX11 HNF4A ARNT USF2 EGR1 FLI1 LMX1B MNT ASCL1 FOXC1 GABPA NR1H2 NANOG TBX21 ESR1 E2F3 SPIB SOX15 SOHLH2 JUN E2F7 RUNX3 SOX8 IKZF1 AR FOSB CTCF RARA MYF5 E2F6 FOXC2 TCF4 ERF TP53 KMT2A BATF POU2F3 ETV7 TEAD2 TBX5 ESR2 SPI1 BCL6B SREBF1 FOXO6 IRF3

Column: lqae090_supplemental_file.xlsx-Table_S2-Unnamed_1
Genes (213): MYBL1 HOXD11 TEAD1 TBX21 STAT1 CEBPD TBXT E2F1 REST SP5 PRDM16 JUN TCF4 RELA FOSB GLI1 MAX SOX9 FOS OSR1 KLF1 NR3C1 TFE3 SMAD4 IRF5 ZIC3 IRF4 TEAD4 PPARA CRX TCF7L2 HOXB4 CEBPB SREBF1 BMAL1 OTX2 OLIG2 IKZF1 AHR PTF1A GABPA AR THRA VSX2 NRF1 NKX6-1 MEF2D NANOG MAFK ELF5 NFE2 USF1 RARB ESRRB NR5A1 CREB1 HOXC9 NR1H3 NEUROG2 MAFG LHX2 RFX2 SRF RUNX1 ATF3 GATA4 TFAP2C TBR1 BHLHE40 CEBPE ELF4 ZBTB17 BHLHE41 JUND PRDM1 HAND1 MYB ZIC1 SPI1 HNF1A SP7 NEUROD2 MXI1 TBX3 SALL4 ETV5 AIRE CLOCK ZIC2 TBP NFE2L2 RUNX2 STAT6 GLI2 HIF1A ISL1 HNF4A KLF4 RUNX3 MSX1 BATF TFAP2A BACH2 MYOG SMAD3 STAT5B HLF POU3F2 LMX1B NFYC FOXD3 MEF2A ELF1 EGR2 KLF15 SOX4 NR1D1 FOSL1 DLX2 ATF2 ERG LHX3 STAT4 PBX1 RXRA EOMES PITX1 FOSL2 GATA6 TFAP4 PRDM9 PAX6 ASCL1 FLI1 IRF2 MAF PGR FOXP1 POU5F1 HSF1 E2F4 FOXA1 RORC HOXA9 ISX STAT2 CDX2 MYOD1 FOXA3 PKNOX1 TWIST2 GATA2 SIX2 MAZ CTCF FOXO1 RBPJ KLF5 TCF12 IRF8 FOXL2 ATOH1 VDR FEV STAT5A GATA1 HOXA11 MYC TCF3 INSM1 XBP1 NFIB DLX5 BCL6 MYCN MYF5 STAT3 EBF2 ESR1 SOX2 NFATC1 POU3F1 CEBPA IRF3 JUNB IRF1 SNAI1 TAL1 HOXD13 BHLHA15 LHX6 ETV6 FOXA2 ETS1 SIX4 TCF7 SOX11 PRDM5 PPARG TBX5 GFI1B MEIS1 YY1 MEF2C LHX1 MAFF ZFP57 ARNT2 PAX7 GATA3 MAFB EBF1 PAX5

Column: lqae090_supplemental_file.xlsx-Table_S2-Unnamed_9
Genes (130): AR E2F3 PBX2 ESRRB LHX2 MEF2A GATA5 TFAP2A NEUROD1 ATF3 TBX21 POU3F4 RELA MITF ELK4 TBP BHLHA15 MYOG ZFP57 JUNB RUNX2 SOX13 FOSL2 E2F6 HES5 POU4F3 POU5F1 ONECUT1 MYCN SPI1 KLF10 MAFF ARNT2 PBX3 TBX18 ONECUT3 FOS POU2F2 TGIF1 SP2 IRF1 JDP2 HNF4G FLI1 PRDM1 NR1D1 TCF12 NR5A1 NEUROG2 ELF3 CREB3L4 FOXP1 NR2C2 POU2F3 YY1 STAT1 MYB ZNF768 NR1D2 SOX4 HOXD3 NFIB TEAD1 SOX15 HLF TBX3 ELF1 CDX2 EBF1 HOXA2 NR3C1 CEBPB RBPJ EGR1 BATF HSF1 E2F8 KLF4 NRF1 FOXD3 CDX1 CEBPE RORC SP5 SP1 MAZ SOHLH2 REST ELK3 TCF7L2 LMX1B MYC USF2 MAFK GATA2 NR2F6 TFAP2C SPIB MEIS1 FOXA1 ESR2 HOXD13 CEBPD MEIS2 ASCL1 POU6F2 MEF2C MAX ESRRA BACH2 STAT3 ETV4 TCFL5 NFYA CTCF TBX5 SOX10 NFATC2 ZKSCAN5 KLF1 MXI1 ETV1 RORA POU4F1 NFKB1 ZNF263 CEBPA HNF4A CREM SNAI3

Column: lqae090_supplemental_file.xlsx-Table_S2-Unnamed_19
Genes (171): CREB1 SMAD2 KLF4 ZIC3 ETV1 BATF3 SOX15 GATA6 MYF5 NFYB ETV6 BATF PAX9 BACH1 CSTA LHX6 LHX2 CTCF SOX2 NFIA HES2 RARB OTX2 FLI1 GFI1B LEF1 VEZF1 PRDM1 AHR ATF2 SNAI2 RARA MAFA RUNX3 CEBPE ISX MNT GATA4 RBPJ IRF1 NHLH2 EHF FOSL1 SOX4 NFIB ETS1 NR6A1 HAND1 JUND ELF5 SPI1 TBX5 TCF21 HAND2 SOX18 CEBPA NR1H3 KLF16 NEUROG2 FOS RUNX2 ELF4 EGR3 SP7 GLI1 HSF4 JUN ERG BCL6B MAX NR1D2 ATF6 STAT3 GATA1 MEF2C SOX13 MAF KLF5 EBF1 MYOG TBX20 MAFF MAFK HNF4G PPARD STAT6 MXD4 TBP GATA5 GATA3 PPARG EGR2 ISL1 RUNX1 FOSB TEAD1 REST CTCFL TBX18 KLF6 CREM TAF1 NFKB1 JUNB TAL1 USF1 CEBPB NR1D1 VSX1 ETV2 PROP1 ZFP57 STAT4 CEBPD ETV5 PBX2 SIX1 STAT1 LYL1 SALL1 ASCL1 FOSL2 MYCN EOMES TFAP2E ESRRG ESR2 ELF1 KLF3 ETV4 IRF4 ASCL2 KLF7 PAX3 ESRRA NANOG USF2 RELB RXRB PRDM9 RORC ATF1 PRDM5 OLIG2 SOX11 RXRG CRX IRF8 GATA2 MEF2A MEF2D MYOD1 MYC RXRA EBF2 PTF1A SP5 PPARA BMAL1 TBXT KLF15 NFE2 NR5A2 HES1 TFE3 RARG HLF SPIB SOX8 STAT2 KLF8

Column: lqae090_supplemental_file.xlsx-Table_S2-Unnamed_24
Genes (163): ETV6 SOX11 NR1D1 CEBPA ATF2 LMX1B ASCL1 ESR2 EGR1 RELA EBF1 POU5F1 NRF1 PBX2 AHR STAT1 NFE2 HAND2 PPARG RARA PRDM5 FOXA1 KLF15 TCF12 SPI1 CTCF EBF2 MAF MEF2A CEBPE ESRRB KLF8 SOX8 ETV5 TBP RXRG ELK3 KLF16 KLF5 NFYB SOX13 HNF4G PPARA MITF TCF7L2 GATA2 PAX3 RUNX3 PRDM9 STAT3 FOSB RARG CDX1 HAND1 PPARD NFKB1 IRF4 GATA4 MYOG ETV1 MAFF CEBPB RORC USF2 TBX20 TFAP2A FOXD3 ZIC3 ASCL2 ELF1 NEUROD1 NFIA RUNX1 SP7 TBX21 SOX15 ATF1 HOXA2 MAX BMAL1 GLI1 HOXD3 TBX5 FOSL1 LHX6 ONECUT3 NR1H3 IRF8 RXRA STAT6 TAF1 CREB3L4 BATF3 HNF4A ELF4 SOX10 MEF2C PRDM1 LYL1 NANOG E2F3 MXI1 STAT2 TBX3 MEF2D E2F6 ETV4 KLF6 MYCN ERG SALL1 REST MYOD1 SNAI2 NFIB GATA3 ONECUT1 NR1D2 JUNB PBX3 BHLHA15 FOXP1 MEIS2 KLF4 GATA1 BACH2 SOX2 FLI1 TAL1 ELF5 MYF5 TFAP2C ZNF768 ISX AR HLF CDX2 RUNX2 VEZF1 ZFP57 TEAD1 IRF1 NR5A1 BATF HSF1 FOS SP5 BACH1 SMAD2 NR2C2 GATA6 MAFK SOX4 NHLH2 FOSL2 LHX2 RXRB OLIG2 CEBPD SPIB ETS1 CTCFL NEUROG2

Column: lqae090_supplemental_file.xlsx-Table_S2-Unnamed_30
Genes (162): NEUROG2 PITX1 MXI1 CEBPB POU2F2 FLI1 NFATC3 OSR1 RFX3 USF2 RUNX2 TEAD1 NFIB PROP1 SP1 HSF1 THRA ELK4 MAFK CREB1 HOXA1 BHLHA15 NR1I3 FOXO6 ARNT2 HES5 HOXC8 GATA6 MZF1 IKZF1 CTCF EBF1 TBP TCFL5 FEV ESR1 BATF3 GATA2 STAT1 MEIS2 SNAI3 JDP2 GATA3 TBX21 KLF7 SOX9 FOXP1 SOX15 RORC NFE2L2 E2F8 PRDM1 RORA ASCL1 NR1D1 NOTO ETV4 NR2F6 MEF2A SIX1 TFAP2E SOHLH2 SREBF1 HLF POU2F3 FOS ELF1 CDX4 PAX3 ZNF263 ATOH1 TBX3 TFAP2C POU3F2 TGIF1 PATZ1 SPIB TBX4 AR FOSL2 SOX10 TFE3 ESRRA POU3F4 NKX6-2 RBPJ KLF3 HEY2 POU3F3 ATF3 ESR2 BACH1 NR2F1 YY1 PBX2 SOX8 TBR1 BACH2 FOXA1 RELA FOXN3 JUND IRF4 MYOG ZIC5 BARX2 MEIS1 NRF1 JUNB MAX GSC ATF4 ETV5 MYC HNF4G BATF PAX2 MITF VSX2 CDX2 RXRG CEBPD SRF KLF11 IRF1 MEF2C TCF3 NR5A1 NFYA E2F7 CREM REST SPI1 NFKB1 FOSL1 SOX18 TCF7L2 TFAP4 HES7 MYCN ONECUT1 NHLH1 FOXK1 ZFP57 HESX1 TEAD4 MYB CEBPA TCF7 CEBPE ZNF768 CREB3L4 HNF4A SOX4 POU4F3 CDX1 SMAD2 MAFF NR6A1 NFATC2 GABPA MAFG

Column: lqae090_supplemental_file.xlsx-Table_S2-Unnamed_40
Genes (189): NPAS4 RXRG JUNB CTCFL CDX4 PAX3 LHX1 ELF4 ATF2 MEIS1 NR1H2 KLF9 RELB SPIB ATF1 MYCN STAT6 IRF4 KLF5 ETV4 MYOD1 VDR PPARA PRDM5 SRF MAZ ELF3 GATA1 SMAD3 CEBPG RARG SOX2 CREB1 TEAD1 MAF ETV5 MEF2D ZFP57 STAT2 LYL1 MEF2C BATF3 OSR1 HLF SPI1 NFKB2 JUND STAT1 BCL6B FOSB KLF4 MYC PAX1 ESRRA IRF7 OTX2 TCF12 GATA6 KLF6 EBF1 HOMEZ CEBPE NFIB NR1D2 SOX5 SNAI2 GLI1 EBF2 BACH1 CEBPD PRDM9 USF1 SOX4 TFE3 EGR3 PPARD GATA4 TBP GATA5 SOX9 ZIC5 GFI1B FOSL2 GSC HEY2 USF2 NANOG NR1D1 RUNX2 CRX RXRA SIX2 ETV6 PBX1 REST NR2F6 PRDM1 RXRB IRF8 PITX3 PPARG TAL1 MAFF GATA2 SOX15 IRF3 TBX18 CTCF VSX1 FOSL1 TBX5 MAFA ISX CDX2 STAT4 NFIA PTF1A TCF7 ETS2 RARB NR1H3 HIF3A RBPJ NR1H4 AHR TRPS1 CEBPB FLI1 ELK1 SHOX MEIS2 NPAS3 TFAP4 GATA3 STAT3 TBX4 ASCL1 OLIG2 MXD4 EOMES TBX1 VSX2 ESRRG NFYC SOX13 PDX1 MYF5 NR6A1 KLF3 TFEB ZIC3 JUN SOX18 HEY1 ETV1 SIX4 ERG ISL1 CEBPA HSF4 IRF1 SP7 FOS BATF ELF5 RUNX1 RUNX3 SOX11 LHX2 MYOG SOX10 KLF1 ZNF23 NFKB1 MAX RORC GFI1 TEAD4 HNF4G LHX6 SOX8 EGR1 MAFG HAND2 MAFK VENTX SP5 ASCL2 BMAL1

Column: lqae090_supplemental_file.xlsx-Table_S2-Unnamed_45
Genes (182): BHLHA15 RARG IKZF1 PPARG TCF12 MXI1 MEIS1 MAFK BACH1 STAT6 TBP CTCF ELF5 PRDM1 CREM BMAL1 MXD4 HOXC8 ELF3 MAFF TBX5 RUNX1 TFE3 SOX4 MEF2D RELA ZNF23 PBX1 SIX2 MAX RXRA IRF1 NFIB ISX JDP2 GATA3 USF2 PDX1 ELK4 IRF4 POU2F3 TBR1 CEBPD HES5 REST NR2F1 FOXK1 VSX1 TCF7 SPIB PAX1 SNAI2 MAF KLF9 STAT1 OTX2 NANOG ETV6 SOX10 GATA2 FOXO6 TFAP4 RUNX2 IRF8 ATF2 VDR MEF2C ETV5 FOSB CEBPG ATF1 ASCL1 TFEB NR5A1 NR2F6 POU3F4 EBF2 CEBPA SOX9 RUNX3 TEAD1 FOS HES7 MAZ OLIG2 CDX4 MAFG RXRG HOMEZ FLI1 GATA6 ETV4 NR1D1 GFI1 MYOG HLF MITF NPAS4 LYL1 TBX21 GATA1 FOSL1 MYF5 OSR1 NFKB2 STAT4 NHLH1 FEV RBPJ SOX11 SOX2 NFYC STAT2 MEF2A SRF JUND JUN NRF1 STAT3 PITX1 GLI1 NR1H2 MYCN PRDM5 SOX8 NPAS3 SOX18 ESRRG SP5 SOX15 HOXA1 NR1H3 SP7 VSX2 TAL1 TEAD4 CEBPB RORC NR1D2 ELF4 JUNB TGIF1 IRF7 SMAD3 NFIA BATF AHR CEBPE FOXP1 PTF1A PAX3 CREB3L4 E2F7 BATF3 HIF3A FOXA1 TRPS1 TBX1 KLF6 EBF1 HNF4A ERG HNF4G NFKB1 KLF5 SPI1 CTCFL PPARD CDX1 SHOX FOSL2 NFATC3 MYC SOHLH2 PPARA HAND2 PRDM9 ETS2 GSC ZFP57 RXRB HSF1

Column: lqae090_supplemental_file.xlsx-Table_S2-Unnamed_51
Genes (151): NR6A1 SIX1 FOXN3 ELK3 TBX3 HNF4A SOX10 RUNX1 TEAD4 POU5F1 TFAP2A EBF1 RFX3 PAX3 OSR1 NR5A1 STAT1 FOS NFIB MEF2A THRA TBR1 SOX4 HES7 ARNT2 SPI1 RXRG HEY2 MYOG GATA2 RORC NFKB1 NEUROD1 FLI1 ETV4 CREB1 NFYA GATA5 CREB3L4 ZIC3 ONECUT3 MAFK NR3C1 E2F1 FOSL2 POU2F1 BHLHE40 SREBF2 CEBPE CEBPB SRF TCF12 TEAD1 JDP2 SNAI2 RBPJ CDX1 PITX3 ESRRA RUNX2 CREM MSGN1 RELA POU6F2 HNF4G FOSL1 AR LMX1A MYB TCF7L2 POU2F2 E2F8 HOXA6 PRDM1 TBP TCF3 IRF1 ELK4 POU4F1 ISL2 NFATC3 YY1 NR2C2 ZFP57 HES5 IKZF1 HOXA7 BATF3 POU1F1 NR1I3 POU3F4 HOXA1 MEF2C HOXA13 GATA6 TBX6 ZBTB14 NR1D1 CTCF HLF SOX8 CEBPA SPIB MYCN PAX2 FOXI1 SOX9 TFAP2C ZNF768 USF2 ASCL1 GSC PBX2 NR1D2 TFAP4 POU4F2 BHLHA15 NFATC2 JUNB UNCX PATZ1 BATF ESR2 REST BACH2 CDX4 MAF TCF7 NOTO MXI1 HOXC10 VAX2 ZNF263 JUN CDX2 TCFL5 CEBPD MITF SOHLH2 ESR1 FOXA1 POU3F2 GATA3 MEIS1 SP1 NR2F1 SMAD2 HSF1 NR2F6 MAX POU4F3

Column: lqae090_supplemental_file.xlsx-Table_S2-Unnamed_61
Genes (171): LMX1B ESRRA SOX11 REL HLF HEY2 NFIA IRF1 GATA1 EBF1 MAFA MYC GATA6 SP5 OSR1 PBX1 SOX5 CEBPE PDX1 MAF NR2F6 ELF4 FLI1 SOX9 CEBPA TCF7 CEBPD ATF6 SOX13 IRF8 TBR1 MXD4 NR1I3 PAX3 STAT2 NFKB2 MAFK BCL6B STAT6 STAT4 MAZ SHOX ELK1 RXRB PITX3 BMAL1 ETS1 ASCL1 VSX1 BATF3 HIF3A SOX2 GATA3 GATA5 FOSB AHR LHX2 RBPJ USF1 KLF5 MYCN CEBPB BATF PPARD MEF2D IRF9 SATB1 NFYC SOX30 SOX7 HAND2 NR6A1 OTX2 RORC MYOD1 NANOG TFE3 PTF1A ERG GBX1 CSTA NPAS2 REST SMAD2 VSX2 STAT1 PPARA GLI1 TBP MEIS1 ATF1 TBX5 GATA2 PRDM1 RUNX1 PRDM9 GFI1B EGR3 FOSL1 NR1H3 CTCFL MAFF SIX1 ESRRG TBX19 SNAI1 VDR LHX6 SOX8 ZFP57 HNF4G LYL1 HSF4 PPARG NR1D1 NFKB1 JUND KLF4 SPIB ARNT2 RXRG NR2E1 ZIC5 RUNX3 NPAS4 MEF2C SRF USF2 NEUROG2 SP7 TEAD4 ELK3 TBX21 TBX15 PAX2 PRDM5 FOSL2 STAT3 NR1H4 ZIC3 BACH1 SOX3 GATA4 DLX1 ISL1 TAL1 RARB SMAD3 JUNB ETV4 MYF5 JUN RARG RUNX2 ZNF23 CTCF ELF2 TCF4 MAFG MEF2A MYOG ATF7 MAX NPAS3 CREB1 CDX2 IRF4 OLIG2 TFAP2E SPI1 ELF5

Column: lqae090_supplemental_file.xlsx-Table_S2-Unnamed_66
Genes (161): PTF1A RXRG HAND2 STAT2 ELK4 OLIG2 BATF3 CTCF FOSB TAL1 MSGN1 ATF1 MYOD1 TCF12 SPIB OSER1 STAT4 SP5 RBPJ MAFK ARNT2 NR1H4 RORC MAZ MAF NR2F6 NFIB MEF2C PRDM1 ATF7 NPAS4 REST FOXI1 MYC TCF7 MAX TFAP2A AHR JUNB NR1H3 TFAP2C NPAS3 IRF9 PBX1 CREB3L4 TBX5 DLX1 FOXA1 TBR1 ZFP57 LMX1A EBF1 CDX1 MEIS1 PPARA HLF ESRRG BATF HSF1 HOXA1 MAFF CDX2 CEBPA RXRB IRF1 SRF VSX2 BMAL1 NR1D1 CEBPB GLI1 SOX2 SOX7 RUNX2 E2F1 RUNX1 CTCFL SIX1 MYCN SOX8 NR1I3 SOX11 MITF PPARG STAT3 SOX3 MEF2D CEBPD RUNX3 TCF4 LMX1B GATA4 NANOG MEF2A SOX9 TBX19 HES5 BACH2 MXI1 REL JUN SNAI2 FOXN3 JDP2 KLF5 HNF4A ELF5 LHX2 FOSL2 ASCL1 NFYC KLF4 RARB SPI1 HNF4G STAT1 BHLHA15 NEUROD1 SOX5 SMAD3 ELF4 SP7 HIF3A ZNF23 GFI1B PRDM5 NFIA PITX3 HEY2 RARG PDX1 SHOX NR2E1 FOSL1 TEAD4 IRF8 GATA3 PPARD SOX30 OTX2 IKZF1 NFKB1 ELK3 SMAD2 GATA1 ETV4 VDR MYOG CEBPE VSX1 PAX3 SATB1 TBP GATA2 SOX13 ERG ZIC3 USF2 SOHLH2 JUND STAT6
